Paper: PMC8654239
Source: Rummagene, which extracts columns of genes from supplementary tables. Genes are given as human symbols even where the study used another organism, and not in the table's order.

Column: pone.0260800.s008.xlsx-GO_ontology_enrichment-Gene_Name
Caption: members 1 and 2 (PHLB1 and PHLB2), among others (Fig 3E, S2B Fig, and **S5 Table**)  List of GO enrichment terms and the p-value for individual phosphosites.(XLSX)  Click here for additional data file
Genes (210): AAK1, ACIN1, ADAR, AFDN, AFF4, AGFG1, AHNAK, AMBRA1, AMOTL1, ARFGAP2, ARFGAP3, ARHGAP10, ARHGAP21, ARHGAP39, ARHGAP6, ARHGEF18, ARHGEF28, ATRX, ATXN1L, BACC1, BAG6, BAIAP2, BCL9L, BUD13, C2CD5, C9orf78, CAMK2B, CAMK2G, CAMSAP2, CAVIN1, CBL, CDC42EP4, CEP170B, CIC, CLASP1, CLIP2, COL6A3, COPA, CRTC3, CRYBG3, CTNNA1, DBNL, DEK, DHX16, DIDO1, DLG5, DNAJC5, DOCK7, EDC4, EHBP1, EIF4EBP1, EIF4ENIF1, EIF4G1, ELAVL1, EML3, EMSY, EPB41L2, EVI2B, EZH2, FILIP1L, FNIP1, FOXF1, GAB1, GAS2L1, GBF1, GJA1, GTF2F1, GTF3C1, HDGF, HDGFL3, HEATR6, HECTD1, HIRIP3, HNRNPM, IBTK, IRS1, IRS2, KANK1, KDM3B, KDM5A, KMT2E, LARP1, LASP1, LEO1, LMNA, LMNB1, LMO7, LUC7L3, MAP1A, MAP1S, MAP4, MAP7D3, MAPK14, MED1, MICAL3, MIDEAS, MLX, MPRIP, MTCL1, MTMR12, MTMR3, MTSS2, MYLK, NAV1, NAV3, NCBP1, NCKAP5L, NCOR1, NCOR2, NDRG1, NEK7, NF1, NFIC, NFIX, NHSL1, NIPBL, ODF2, OSTF1, OXR1, PACS1, PATL1, PCDH18, PCM1, PDXDC1, PDZD8, PHACTR4, PHC2, PHLDB1, PHLDB2, PI4KB, PIK3R2, PJA1, PKM, PKN2, PLEC, PLEKHA4, PLEKHG2, PLIN3, POLDIP3, POM121, POU2F1, PPFIBP1, PPIP5K2, PPP1R14A, PPP1R18, PPP2R5A, PPP6R3, PRKDC, PRRC2C, PTPN14, RAB11FIP1, RAB27A, RAB3GAP1, RAI14, RAPH1, RASGRF2, RBM3, RBM39, RICTOR, RIF1, RNF214, RPL13, RPS6KA3, RRAGC, SCHIP1, SETX, SGTA, SGTB, SH3BP4, SHANK2, SHC1, SIPA1, SIPA1L1, SIX4, SMARCAD1, SNW1, SRGAP2, SRRM2, SSH1, SSR1, SSRP1, STAT3, STAU2, STIM1, SYNPO, SYTL2, TBC1D5, TBC1D9B, TCF3, THRAP3, TLK2, TMEM131, TPD52L2, TRAPPC12, TSC22D3, TSC22D4, TSLIG2, URI1, UTP14A, WDR4, WNK1, WWTR1, YLPM1, YTHDC2, ZC3H13, ZC3HC1, ZCCHC8, ZMIZ2, ZNF598, ZNF638
